Paper: PMC3206631
Gene lists read by software from the paper's tables and supplementary files (Rummagene). Names were converted to human gene symbols, whatever the organism studied; row order is not kept.

Column: v1.xml-Table_1-Unnamed_0
Genes (9): APC, B4GALT1, DCC, FHIT, GRIN2B, NEFH, OPCML, SSBP2, UCHL1
